Paper: PMC2981338
Gene lists read by software from the paper's tables and supplementary files (Rummagene). Names were converted to human gene symbols, whatever the organism studied; row order is not kept.

Column: v1.xml-Table_3-GENE
Genes (10): DBH DRD1 DRD2 DRD3 DRD4 HTR1B SLC6A2 SLC6A3 SLC6A4 SNAP25
